Paper: PMC9028379
Gene lists read by software from the paper's tables and supplementary files (Rummagene). Names were converted to human gene symbols, whatever the organism studied; row order is not kept.

Column: pharmaceutics-14-00747.nxml--Formulation_Code
Caption: the best formulation with optimal temperature and capacity of gelation suitable for intravesical application (**Table 2**)  Composition and gelation properties of plain and hybrid niosomal in situ gelsG1G2G3G4G5G6G7G8
Genes (6): BAG6, C6orf47, CLIC1, GPANK1, MSH5, PRB3
